Gene lists read by software from the paper's tables and supplementary files (Rummagene). Names were converted to human gene symbols, whatever the organism studied; row order is not kept.

Genes (131): ACAN, ADA, ADAM15, ADAM19, ADAM8, ADAMTS20, AFAP1, ALS2CL, ANGPT4, ANKRD24, ANKRD50, AOC1, APBB1IP, AQP1, ASAP3, ASCL2, B2M, B3GNT7, BST2, C12orf75, CAPG, CCR1, CD276, CD68, CHRM5, CIMAP1B, CLDN19, CLEC11A, CMKLR2, CMTM3, COL27A1, COL4A1, COL4A2, COL9A3, COXFA4L3, DAPP1, DDX60L, DEPDC7, DIO2, EPSTI1, FAM78A, FGFR1, FGFR3, FGFRL1, FHOD3, FLT4, FN1, GMIP, GPC4, GPR146, HAPLN3, HCAR2, HCAR3, HELZ2, HLA-C, HLA-G, HS3ST1, HSPG2, HTRA4, ICAM1, IFI27, IFIT3, IFITM1, IFITM3, IGFBP3, IL10RA, IL1R1, IL2RB, IRF7, ITGA1, ITGA5, JAK1, KCTD12, LAIR2, LAMA4, LGALS3BP, LIMS2, LOX, LOXL1, LRRC32, LVRN, MAMDC2, MGAT4A, MMP2, MX1, MXRA7, MXRA8, MYCN, NOS2, NOTUM, OAS2, PADI1, PALM, PCSK6, PDE6H, PIPOX, PLA2G10, PLAC8, PLCD4, PLOD1, PLOD2, PLTP, PLXNB2, PPM1N, PTH1R, PTPRF, PXDN, RASGRF2, RUNX1, SAA1, SACK1G, SCUBE1, SERPING1, SLC15A3, SLC25A15, SLC27A1, SLC6A19, SLCO4A1, SOCS3, SPNS2, TMC6, TNFAIP2, TNFSF10, TPM1, TRIM22, TSC22D3, TSPO, TTYH3, TYMP, WIPF1, YPEL2
Column: mmc2.xlsx-Table_S2-Table_S2_List_of_EVT_specific_genes_in_Figure_3C_that_were_differentially_expressed_between_the_EVT_state_and_the_corresponding_TSC_state_Adjusted_p-value_0_05

Genes (133): ACAN, ADA, ADAM15, ADAM19, ADAM8, ADAMTS20, AIF1L, ALS2CL, ANGPT4, ANKRD24, AOC1, APBB1IP, ASAP3, ASCL2, B2M, B3GNT7, BST2, C5AR1, CCR1, CD276, CD68, CHRM5, CIMAP1B, CLEC11A, CMKLR2, CMTM3, COL27A1, COL4A1, COL4A2, COXFA4L3, DAPP1, DDX60L, DEPDC7, DIO2, EPSTI1, FAM78A, FAT2, FGFR1, FGFR3, FHOD3, FLT4, FN1, GCH1, GLIPR1, GMIP, GPC4, GPR146, GRB10, HAPLN3, HEG1, HELZ2, HLA-G, HPGD, HS3ST1, HSPG2, HTRA4, ICAM1, IFI27, IFIT3, IFITM1, IGFBP3, IL10RA, IL1R1, IL2RB, IRF7, ISG15, ITGA1, ITGA5, JAK1, KCTD12, LAIR2, LAMA4, LGALS3BP, LIMS2, LOX, LOXL1, LRRC32, LVRN, MAMDC2, MCAM, MGAT4A, MMP12, MMP2, MX1, MXRA8, MYCN, MYL3, NOG, NOS2, NOTUM, OAS2, PADI1, PCSK6, PDCD1LG2, PDE6H, PID1, PIPOX, PLA2G10, PLAC8, PLCD4, PLOD1, PLTP, PLXNB2, PPM1N, PSMB8, PTH1R, PTK2B, PTPRF, PVR, PXDN, RASGRF2, RUNX1, SAA1, SACK1G, SCUBE1, SERPINE2, SERPING1, SLC15A3, SLC25A15, SLC6A19, SLC7A1, SLCO4A1, SOCS3, TAP1, TAP2, TGFB2, TNFAIP2, TNFSF10, TPM1, TRIM22, TYMP, WIPF1, YPEL2
Column: mmc2.xlsx-Table_S2-Unnamed_1

Genes (133): ACAN, ADA, ADAM19, ADAM8, ADAMTS20, AFAP1, ALS2CL, ANGPT4, ANKRD24, ANKRD50, APBB1IP, ASAP3, ASCL2, B2M, B3GNT7, BST2, C12orf75, CAPG, CCR1, CD276, CEACAM1, CHRM5, CIMAP1B, CLEC11A, CMKLR2, CMTM3, COL27A1, COL4A1, COL4A2, COL9A3, COXFA4L3, CXCR4, DAPP1, DDX60L, DEPDC7, DIO2, EPSTI1, FAM78A, FAT2, FBLIM1, FGFR1, FGFR3, FGFRL1, FHOD3, FLT4, FN1, GMIP, GPC4, GPR146, HAPLN3, HCAR2, HCAR3, HEG1, HELZ2, HLA-C, HLA-G, HS3ST1, HSPG2, HTRA4, ICAM1, IFI27, IFIT3, IFITM1, IGFBP3, IL10RA, IL2RB, IRF7, ITGA1, ITGA5, JAK1, KCTD12, LAIR2, LAMA4, LGALS3BP, LIMS2, LOX, LOXL1, LRRC32, LVRN, MAMDC2, MCAM, MGAT4A, MGAT5B, MMP2, MX1, MXRA7, MXRA8, MYCN, MYL3, NOTUM, OAS2, PADI1, PALM, PCSK6, PDCD1LG2, PDE6H, PIPOX, PLAC8, PLCD4, PLOD1, PLOD2, PLTP, PLXNB2, PPM1N, PSMB8, PTH1R, PTPRF, PXDN, RASGRF2, SAA1, SACK1G, SCUBE1, SERPINE2, SERPING1, SLC15A3, SLC25A15, SLC27A1, SLC6A19, SLC7A1, SLCO4A1, SOCS3, TAP1, TMC6, TNFAIP2, TNFSF10, TPM1, TRIM22, TSC22D3, TSPO, TTYH3, TYMP, WIPF1, YPEL2
Column: mmc2.xlsx-Table_S2-Unnamed_2

Genes (70): ACAN, ADA, ADAM19, ADAM8, ADAMTS20, ALS2CL, AOC1, ASAP3, B2M, BST2, C5AR1, CHRM5, CIMAP1B, CLDN19, CMKLR2, CMTM3, DAPP1, DDX60L, EPSTI1, FAM78A, FGFR1, FGFR3, GMIP, GPR146, GRB10, HELZ2, HLA-G, HS3ST1, HTRA4, ICAM1, IFI27, IFIT3, IFITM1, IFITM3, IL1R1, IRF7, ITGA1, ITGA5, JAK1, LAIR2, LGALS3BP, LIMS2, LOXL1, LVRN, MGAT4A, MMP12, MX1, MXRA8, MYCN, NOS2, OAS2, PCSK6, PLA2G10, PLXNB2, PPM1N, PTH1R, RASGRF2, SAA1, SACK1G, SERPING1, SLC15A3, SLC6A19, SOCS3, TAP1, TGFB2, TNFAIP2, TNFSF10, TRIM22, TYMP, YPEL2
Column: mmc2.xlsx-Table_S2-Unnamed_3

Genes (103): ACAN, ADA, ADAM19, ADAM8, ADAMTS20, ALS2CL, ANGPT4, ANKRD24, APBB1IP, ASAP3, ASCL2, B2M, B3GNT7, BST2, CCR1, CD276, CHRM5, CIMAP1B, CLEC11A, CMKLR2, CMTM3, COL27A1, COL4A1, COL4A2, COXFA4L3, DAPP1, DDX60L, DEPDC7, DIO2, EPSTI1, FAM78A, FGFR1, FGFR3, FHOD3, FLT4, FN1, GMIP, GPC4, GPR146, HAPLN3, HELZ2, HLA-G, HS3ST1, HSPG2, HTRA4, ICAM1, IFI27, IFIT3, IFITM1, IGFBP3, IL10RA, IL2RB, IRF7, ITGA1, ITGA5, JAK1, KCTD12, LAIR2, LAMA4, LGALS3BP, LIMS2, LOX, LOXL1, LRRC32, LVRN, MAMDC2, MGAT4A, MMP2, MX1, MXRA8, MYCN, NOTUM, OAS2, PADI1, PCSK6, PDE6H, PIPOX, PLAC8, PLCD4, PLOD1, PLTP, PLXNB2, PPM1N, PTH1R, PTPRF, PXDN, RASGRF2, SAA1, SACK1G, SCUBE1, SERPING1, SLC15A3, SLC25A15, SLC6A19, SLCO4A1, SOCS3, TNFAIP2, TNFSF10, TPM1, TRIM22, TYMP, WIPF1, YPEL2
Column: mmc3.xlsx-Table_S3-Table_S3_List_of_commong_EVT_specific_genes_in_Figure_3E_Adjusted_p-value_0_05_related_to_Figure_3D

Genes (591): AADAT, ACAN, ACTR2, ACTR6, ACVRL1, ACYP1, ADAM12, ADAMTS1, ADGRV1, AFAP1, AFAP1L1, AFG2B, AGXT, AHCTF1, AHRR, AKR1B1, ALDH1B1, ALG8, ALG9, AMZ1, ANKDD1A, ANKHD1, ANKIB1, ANKRD24, ANKRD36B, ANP32E, ANTXR2, AP3S1, APAF1, APBA1, APLP1, APOC1, ARHGAP17, ARHGAP31, ARID3A, ARL5A, ARL5B, ARX, ASAP3, ASB2, ASCC3, ASCL2, ASF1B, ATAD1, ATAD2, ATG4C, ATL2, ATM, ATP11A, ATP13A2, ATP1A1, ATP2A2, AVL9, AXIN2, B3GNT7, BACE2, BAHD1, BCAR3, BDP1, BET1, BLM, BLTP3B, BMP2K, BPNT2, BRWD3, BZW2, C18orf54, C1GALT1C1, C2, CA2, CACNB3, CALHM2, CALHM3, CALU, CAND1, CANX, CAP1, CARNMT1, CBFB, CCDC134, CCDC47, CCDC62, CCDC78, CCDC88A, CCNE1, CCNE2, CCNYL1, CCP110, CD276, CDC37, CDC6, CDK17, CDK19, CENPX, CGREF1, CHMP2B, CHRM5, CILK1, CLDND1, CLMP, CMKLR2, CNTNAP3, COL21A1, COL27A1, COL4A1, COL4A2, COPA, CPED1, CPNE8, CREB1, CRKL, CRYBG3, CSF2RB, CSNK2A2, CYS1, DAZL, DDIT4L, DDX21, DENND5B, DEPDC7, DIO2, DIP2B, DLX5, DLX6, DNAI1, DNAJB14, DNAJC10, DNM2, DOCK5, DOCK7, DPAGT1, DPF3, DPP10, DSEL, DSG2, DYNC1H1, DYRK2, E2F2, EBI3, ECM2, EDEM1, EFHD2, EFS, EHBP1, EIF4H, ELOA, ELOVL2, EPHB3, ERLIN1, ERO1A, ETV4, EXO1, EXOC5, EZH2, FADS1, FAM120A, FAM81A, FASTKD1, FAT2, FGD4, FGFRL1, FHOD3, FLNB, FLT4, FLVCR1, FOSL2, FOXJ3, FRMD3, FRYL, FSTL3, G2E3, GALNT2, GALNT3, GARRE1, GBE1, GCH1, GCN1, GDPD1, GDPD4, GGA2, GGCX, GGH, GH2, GJC1, GNG4, GOLT1B, GPATCH11, GPATCH2L, GPC1, GPC4, GPD2, GPR107, GPR160, GPR180, GPR32, GRAP, GRB2, GRK3, GRK5, GRPEL2, GUCY1A2, H2AC11, HAGHL, HAPLN3, HAUS3, HDAC1, HDAC4, HELB, HERC3, HIP1, HIPK3, HK2, HLA-G, HLF, HMGCR, HNRNPR, HP1BP3, HS3ST3B1, HSP90B1, HSPA13, HSPA14, HSPA2, HYAL4, IER3IP1, IGF2BP3, IGSF8, IGSF9B, IL10RA, IL1R2, IL1RAP, IL20RA, IL2RB, IMPA2, ING1, INIP, INO80, INPP4A, INPP5B, INSIG1, IPO11, IPO7, ITGA1, ITGA5, ITPRIP, IZUMO1, JAM3, KBTBD11, KCNK13, KCTD12, KDELR3, KDM1A, KIF12, KIF19, KLHL5, KLHL8, KNSTRN, LAMA4, LCP1, LDLRAD3, LEP, LHFPL6, LIFR, LIG3, LIN54, LIPG, LIPK, LMAN1, LMNB1, LNPK, LONRF1, LPCAT1, LPCAT2, LRP2BP, LRRC3, LRRC32, LRRC34, LRRC63, LRRC8C, LRRC8D, LTN1, LVRN, LY6K, LYPLA1, LYRM7, LYSMD3, LZTS1, MACIR, MAGEL2, MAP3K7, MAP7D3, MAPK9, MBD3, MCAM, MCTS2, METTL4, MGAT5B, MICAL3, MID1IP1, MIEF1, MIGA1, MILR1, MIMS1, MINAR1, MINDY2, MLEC, MMD, MMP11, MMP15, MMP2, MOGS, MORF4L1, MRLN, MS4A15, MSL3, MTAP, MTMR2, MTSS2, MUC4, MYLK, MYO1E, MZT1, N4BP3, NAA50, NAGA, NAV1, NBPF10, NBPF14, NBPF20, NCF1, NCF4, NCKAP1, NCOR2, NDUFAF2, NFATC1, NFXL1, NMRK2, NOAZFP, NOTCH2, NOTUM, NR2E3, NRIP1, NUDT15, NUP107, NUP153, NUP160, OSBPL6, OSTC, OTULINL, PAG1, PAIP2B, PAK1, PAQR3, PARD6G, PBX4, PCED1B, PCOLCE2, PDE6D, PDE6H, PDIA2, PDIA4, PDK1, PECAM1, PEDS1, PELI1, PGM3, PHF10, PHIP, PIGA, PIGK, PIGN, PITPNB, PITPNM2, PITRM1, PLAC8, PLB1, PLCD4, PLOD1, PLOD2, PLOD3, PLTP, PNKD, POFUT4, POLQ, POLR3D, POPDC1, PPP1R14B, PPP1R15B, PPP2R5A, PPP3R1, PPP6R3, PPTC7, PRC1, PRKAB2, PRKAR2A, PRKD3, PRRC1, PRRT1B, PRSS41, PTAR1, PTCRA, PTEN, PTGER3, PTK2B, PTPN12, PTPN18, PTPN3, PTPRF, PURA, PXDN, PYCR1, QSOX1, RAB23, RAB3C, RAB8B, RACGAP1, RAD21, RAP2A, RAP2B, RASGEF1C, RASGRF2, RBM15, RBM28, RBMXL1, RCC2, RCOR2, RECK, RET, RFK, RFLNB, RFPL4B, RHEB, RIF1, RIMKLA, RNF157, ROCK1, RPN1, RPS6KC1, RRM2, RSBN1L, SACK1G, SAMD1, SCAMP1, SCD, SCUBE1, SDF2L1, SDHA, SDK2, SEC23A, SEC62, SEC63, SEMA4B, SEPTIN2, SEPTIN3, SEPTIN9, SERTM2, SETD5, SFT2D2, SFTPD, SGCB, SH3PXD2B, SIKE1, SLC10A7, SLC16A3, SLC1A5, SLC25A15, SLC25A24, SLC25A51, SLC27A1, SLC29A1, SLC30A5, SLC33A1, SLC35F2, SLC35F5, SLC36A1, SLC37A3, SLC39A10, SLC41A1, SLC6A11, SLC6A17, SLC71A2, SLC8A3, SLCO4A1, SMC5, SNAI1, SOWAHD, SPAG4, SPCS2, SPEN, SPICE1, SPON2, SPTLC1, SPTY2D1, SRF, SRP72, SSR3, ST6GAL1, ST6GALNAC4, ST8SIA4, STIMATE, STK3, STT3B, SUV39H2, SYDE1, SYNE1, TANC2, TBC1D4, TCHH, TDRKH, TET1, TET3, TIAM1, TLE5, TMBIM6, TMED10, TMED2, TMED5, TMEM38B, TMEM41B, TMEM43, TMEM45A, TMEM50A, TMEM97, TMX3, TNFRSF18, TNNI2, TNPO3, TPBG, TRIM27, TRIM9, TRMT13, TSPAN14, TSPO, TSPOAP1, TTC32, TTLL4, TTYH3, TUB, TUBA1C, TUBB6, TUBB8, TUBGCP5, TYMP, U2SURP, UBASH3B, UBE2K, UBE2U, UBE3C, UBQLN1, UCK2, UGGT1, UGP2, USP24, USP31, USP37, USP6, UXS1, VIRMA, VWF, WDR33, WIPF1, WSB2, XPNPEP3, XPO1, XPO6, XPO7, XPOT, XRCC2, XRRA1, XYLT1, YES1, YME1L1, YRDC, YY1, ZAR1, ZBTB21, ZBTB33, ZBTB41, ZBTB5, ZBTB6, ZC3H7A, ZDBF2, ZFC3H1, ZG16B, ZNF121, ZNF248, ZNF37A, ZNF451, ZNF699, ZNF732, ZPLD1, ZRANB2
Column: mmc4.xlsx-Table_S4-Table_S4_List_of_genes_that_are_down-_and_up-regulated_in_PE_pEVT_shown_in_Figure_S3C_Adjusted_p-value_0_05

Genes (279): ABCA9, ACSM3, ADGRL4, ADIRF, ALDH7A1, ALOX15B, AMER2, AMFR, AMY2B, ANAPC4, APBB2, ARHGAP44, ARHGEF18, BEST4, BNIPL, BRF1, C11orf16, C19orf33, C2orf15, C3orf52, C3orf62, CADM4, CAMSAP1, CARD8, CBX6, CBY1, CCDC106, CCDC24, CCDC32, CCDC57, CCDC66, CCL2, CD248, CDC42EP3, CENATAC, CFAP300, CFAP410, CFAP68, CFH, CHKA, CHRNB1, CIRBP, CLIP3, CLSTN1, CLTRN, CNPY4, COL13A1, COL6A2, COL8A1, CSPG4, CTNNBIP1, CTXN1, CXCL1, CXCL6, CXCL8, DCTN3, DENND3, DIRAS1, DKK1, DMAC2L, DNAH12, DUSP7, ECHS1, EDIL3, EIF5A2, EMILIN1, EML4, ENTPD6, ERN2, ESS2, EVX1, FA2H, FAAP100, FAM13B, FAM171B, FAM241B, FBF1, FBXO27, FGF2, FIZ1, FRY, FTH1, GAMT, GCHFR, GDNF, GGN, GLI1, GRB10, GREM1, GRID2, GSAP, HAND2, HDAC11, HEXB, HGF, HPD, HPS5, IFI27L2, IFITM2, IFT43, IL11, IL1B, INPP1, IQCK, ITGA4, KCNMB3, KIAA0753, KIFC2, LAMA3, LAMTOR1, LPGAT1, LRPAP1, LRRC24, LRRC42, LRRC8E, LTB4R, LTBP2, LYL1, MAGEA3, MANSC1, MAP1B, MARCHF9, MEAK7, MED16, MED29, MET, MFSD6L, MMP1, MOV10, MRPL4, MSANTD3, MSLN, MT2A, MTCL1, MYRFL, NAP1L5, NDUFAF5, NEGR1, NHERF2, NPDC1, NPIPB3, NPIPB4, NPL, NTAN1, NUDT17, OPTN, OSCP1, PAPSS2, PARD3, PCDHA5, PCDHB8, PCDHGB1, PCED1A, PIAS1, PLCG2, PLD2, PLPP1, PNPLA4, POLL, PPDPF, PPT2, PRKAR1B, PRKRIP1, PRRX1, PRXL2A, PTPN9, PTX3, RAB11FIP3, RAB26, RANBP17, RASAL1, RBM6, RGS4, RNF135, RNF208, RNFT2, RTKN, RTN4RL1, S100A13, S1PR2, SCAMP5, SCEL, SDR42E1, SEC14L5, SEC61A2, SELENOP, SERPINB5, SETMAR, SGSH, SH2D4A, SH3GL3, SIRAL2, SIRT2, SLC22A5, SLC24A1, SLC25A12, SLC35D1, SLC66A2, SMG6, SNCG, SOX14, SP140L, SPATA20, SPMAP2, SPOCK1, SPPL2B, SRGN, SRPX2, SSTR1, STK36, STN1, STON1, SYNGR2, SYT11, SYT5, TAC3, TBC1D22A, TCTN1, TEX9, TGFA, THBS2, TKFC, TM7SF2, TMED1, TMEM116, TMEM191C, TMEM234, TMEM25, TMEM41A, TMEM51, TMEM71, TNNI3, TOB1, TOMM34, TOR2A, TPGS1, TRIM16, TRIM62, TRIML2, TSGA10, TSPAN1, TTC12, TTC28, TTYH2, UNC119B, VEGFC, XG, XKR8, YIPF1, ZC3H8, ZCWPW2, ZEB1, ZFTRAF1, ZFYVE19, ZNF219, ZNF282, ZNF283, ZNF287, ZNF311, ZNF322, ZNF346, ZNF414, ZNF44, ZNF446, ZNF471, ZNF502, ZNF528, ZNF577, ZNF582, ZNF583, ZNF589, ZNF610, ZNF675, ZNF69, ZNF784, ZNF84, ZNF880, ZSCAN18, ZSCAN9
Column: mmc4.xlsx-Table_S4-Unnamed_1

Paper: PMC11016801
